Source: Rummagene, which extracts columns of genes from supplementary tables. Genes are given as human symbols even where the study used another organism, and not in the table's order.

Genes (5): FOLH1 FTCD OCA2 SLC46A1 TYMS
Column: jcav11p6507.nxml--Gene
Caption: Table **1**  Association of four significant SNPs with mCRC outcomesPFOLH1SLC46A1TYMSFTCD

Paper: PMC7545690
